Gene lists read by software from the paper's tables and supplementary files (Rummagene). Names were converted to human gene symbols, whatever the organism studied; row order is not kept.

Genes (12): AIP, ALK, APC, ATM, BAP1, BLM, BMPR1A, BRCA1, BRCA2, BRIP1, BUB1B, CDC73
Column: pone.0203885.s001.docx-0-Genes
Caption: Cancer Sequencing Panel, targeting 94 genes known to play a role in cancer predisposition (**S1 Table**)  List of genes included in the TruSight cancer sequencing panel.(DOCX)  Click here for additional data file

Genes (12): CDKN1C, CDKN2A, CEBPA, CEP57, CHEK2, CYLD, DDB2, DICER1, DIS3L2, EGFR, EPCAM, ERCC2
Column: pone.0203885.s001.docx-0-Genes_1

Genes (12): CDH1, CDK4, ERCC3, ERCC4, ERCC5, EXT1, EXT2, EZH2, FANCA, FANCB, FANCC, FANCD2
Column: pone.0203885.s001.docx-0-Genes_2

Genes (12): FANCE, FANCF, FANCG, FANCI, FANCL, FANCM, FH, FLCN, GATA2, GPC3, HNF1A, HRAS
Column: pone.0203885.s001.docx-0-Genes_3

Genes (12): KIT, MAX, MEN1, MET, MLH1, MSH2, MSH6, MUTYH, NBN, NF1, NF2, NSD1
Column: pone.0203885.s001.docx-0-Genes_4

Genes (12): PALB2, PHOX2B, PMS1, PMS2, PRF1, PRKAR1A, PTCH1, PTEN, RAD51C, RAD51D, RB1, RECQL4
Column: pone.0203885.s001.docx-0-Genes_5

Genes (12): RET, RHBDF2, RUNX1, SBDS, SDHAF2, SDHB, SDHC, SDHD, SLX4, SMAD4, SMARCB1, STK11
Column: pone.0203885.s001.docx-0-Genes_6

Genes (10): SUFU, TMEM127, TP53, TSC1, TSC2, VHL, WRN, WT1, XPA, XPC
Column: pone.0203885.s001.docx-0-Genes_7

Genes (50): AIP, APC, ATM, BLM, BMPR1A, BRIP1, CDH1, CHEK2, DDB2, DIS3L2, EGFR, ERCC2, ERCC3, ERCC4, ERCC5, FANCA, FANCC, FANCD2, FANCF, FANCI, FANCM, FH, FLCN, KIT, MEN1, MET, MLH1, MSH6, MUTYH, NBN, PMS1, PMS2, PRF1, PTCH1, PTEN, RAD51C, RECQL4, RET, RHBDF2, SDHB, SDHC, SDHD, SLX4, SMAD4, STK11, SUFU, TP53, TSC2, WRN, WT1
Column: pone.0203885.s002.docx-0-Gene
Caption: were revealed to only carry variants of unknown significance (VUS) in 38 different genes (**S2 Table**)  Variants of unknown significance identified by the TruSight cancer sequencing panel (Illumina).(DOCX)  Click here for additional data file

Paper: PMC6157886
